Paper: PMC10182699
Gene lists read by software from the paper's tables and supplementary files (Rummagene). Names were converted to human gene symbols, whatever the organism studied; row order is not kept.

Column: 13046_2023_Article_2693.nxml--Name
Caption: progression. The triplet combination of CD24 + CD44 + ESA + and the binary CD**1**  Pancreatic cancer stem cell markers, the associated pathways and their effect on tumor progressionCell surface markersCD24CD44ESA/EpCAMCD133CXCR4nestinc-METNANOGOCT4NOTCH1SOX2Tspan8α6β4DCLK1CD9GLRX3Side population and drug efflux markersABCB1ABCG2CD31CD45Intracellular markersALDH1LGR5
Genes (18): ABCB1, ABCG2, ALDH1A1, CD24, CD44, CD9, CXCR4, DCLK1, GLRX3, LGR5, NANOG, NES, NOTCH1, PECAM1, POU5F1, PROM1, PTPRC, SOX2
